Paper: PMC11556745 (part 1 of 2)
Source: Rummagene, which extracts columns of genes from supplementary tables. Genes are given as human symbols even where the study used another organism, and not in the table's order.

Column: pone.0302344.s002.xlsx-IPA_USRs-Upstream_Regulator
Genes (2312): APBB1, TGIF1, PEX5, SELPLG, PTPRJ, CTNNBIP1, STK11, GDF15, GPR132, FANCA, PRMT5, SOX9, HMOX1, TRIM8, SPON2, CALCA, MALT1, TNFSF13, FCER1G, TRIM72, PRNP, ANGPTL2, SP1, E2F8, TNFRSF11A, EFEMP1, ERBB3, TFAP2A, MC4R, TICAM1, ICAM1, TRPM7, OGA, IKZF2, ITCH, NCOA1, TEAD2, TLR3, E2F6, SULF2, CD40LG, TRIM58, FUS, FOXM1, CCNE1, ZBTB7B, PTK2, POU2F1, ERVW-1, ZNF598, KDM6B, RETN, KLF2, SOX3, BCL2, FGF1, IL31, NFYA, BRD4, EGR3, ACOX1, NUP98, SOX6, HSP90B1, IFNA10, PRKAA1, PGLYRP2, BLM, MAT1A, ACKR3, S100A12, ZEB1, MMP2, DKK2, PDHA1, TRIM3, AMBP, TP73, BCL2L1, CLEC14A, MRTFA, EGR2, PRKCD, TF, JAG1, LRP6, NELFE, BMAL1, ATF4, RIPK2, RNF216, PLAG1, CHRNA7, C1QBP, MAOA, RPS6KB1, PIK3CD, NFKBIE, SH3KBP1, HMGXB4, CLIC4, SLFN12L, LMO2, ALKBH5, CUL3, SEL1L, B4GALT1, RPSA, GIP, HDAC2, RXRB, TRPV1, TXK, SPARC, SSB, TNFRSF10A, CTSK, CDH1, WNT5B, CD81, PTTG1, CEBPD, GJA1, NR4A3, BCL10, B4GALNT1, AMH, RABL6, MAPK1, RASSF5, CSF1R, SELE, FGF19, SGPL1, LIF, CASP3, CGA, SKAP2, BMX, IL17C, ORMDL3, NDUFA13, NEUROG1, PFKP, OCLN, ARF6, PYHIN1, BMP2, ELL2, PORCN, ADAMTSL2, SLC13A1, DGKA, PPP3CA, HJURP, RPTOR, SAMSN1, EGLN1, DCN, MBTD1, NPY, CTBP1, SLC6A1, WWP2, XBP1, FASN, ATG7, LAMTOR1, SGPP1, TXNIP, UGCG, PLCB3, FZR1, ADCY7, PIAS4, RUNX3, MECOM, RPL13A, SELENOS, TYROBP, TRPC3, AMBRA1, THPO, TM4SF5, TFRC, ELF1, LONP1, SCARB2, CREB1, RICTOR, F10, LEPR, ABCD1, MGLL, NRAS, MTOR, NR3C1, GNAI2, RELB, TIRAP, SOX2, AQP1, CDK9, TP63, CDC42, CD200, SRC, RNF5, ZC3H12C, HOXA5, ETS2, SIAH1, MRTFB, APOD, ORM1, VIM, AR, IDO1, TOB1, PHF6, FABP4, ETV5, PPP4C, ROR2, EEF1A2, DDIT3, GSN, NINJ1, PF4, PLIN1, CSF2RB, IL15, ACTN4, KCNIP3, CASR, AHR, PDPK1, CD3E, BAP1, B3GALT2, RARRES2, PSMD10, ZBTB10, DHCR24, RNF138, SENP6, FYB1, LAT, IKBKE, PRKCZ, CSF3, MARK2, CCR1, TNFSF13B, CIRBP, INSIG2, DIABLO, TAB1, HBB, TNFSF18, TRIM25, DEF6, MVP, MAP3K14, CD4, UCN, NR1H4, FGFR2, IRAK1, TRIB3, PIK3CA, IRF2, GMNN, PRKN, TMBIM6, KDM3A, S100A8, SDC1, IZUMO1R, ABCC1, SMAD2, PGR, HMG20A, ZNF32, IL36R, OGG1, TANK, PPRC1, OTUB1, PIK3C3, CDH2, YTHDF1, IFNL4, TWF1, WTAP, MYOD1, POGLUT3, ANKRD42, DVL3, DAXX, EIF4EBP3, TNNI3, SMAD3, PRKCB, ZFP36, IL17RA, E2F1, IL4R, FCGR2B, ILK, ADIPOQ, WWOX, PGF, TUG1, IGF1R, XRCC6, RACK1, NELFA, PLA2G4A, IRAK3, CTNNB1, HECTD2, CD274, INSIG1, LAMA4, LHCGR, GSTO1, NKX2-1, CYP19A1, TERF2, IKBKB, LDB1, NFATC1, SAR1B, MTDH, IL1RN, CLEC7A, MFSD2A, GPR174, SYT11, IFNA14, SUPT16H, IL26, PRSS8, PLA2G10, MCOLN2, TYRO3, PTPRE, WNT16, PRKD1, VASP, TNFSF15, RRP1B, TLR8, HRG, NEK8, PARP2, TYK2, TRIM37, TNPO3, FN1, CLEC4A, TRIM2, CERS2, UBE3A, IFNA2, OGT, NLRC4, USF1, CDKN2B, PLCB1, NCOA5, CDC73, CPT1B, IL1R2, NR4A2, IL1R1, TAP1, CCL18, RPS6KA4, NR1H3, PURA, PTPN11, OPRM1, FDX1, MED12, TOX, PTPA, FZD9, TNIP1, NEK6, MAP3K5, IL7R, NGFR, EEF2K, PPP1R15B, NDFIP1, RIPK3, TBK1, ETV6, GNAQ, TWNK, CREB3, MAPK13, NCF1, RNASEL, LDHA, P2RY6, UPF2, SDC3, LGALS9, ZC3H14, B2M, ARG1, PNN, BBS4, COPS8, STAT3, PLCE1, MBOAT7, MAPK3, CTSZ, PPOX, MAPK14, EGR1, SIX2, PECAM1, IFNA16, FSHR, PCBP1, MYB, MIF, PALMD, INSR, WBP2, ZIC5, PTPN2, MAPT, GADD45A, LAT2, HUWE1, GRN, CMTM3, IFNGR1, IL7, HOXD10, COL2A1, NDRG3, IFNL3, FBF1, EREG, NEDD4, GATA3, SLC39A8, ADCYAP1, IRF3, STK3, PLIN5, CHGA, TASL, MYF6, FOXL2, SOCS2, RAG2, LATS1, IRAK2, SOD2, EFNA3, ACVR2A, NTRK3, WNT4, ISLR, TEK, NF2, NFE2L2, CMTM4, PIM1, FBXO32, SAFB, UCHL3, TRAF2, ACSL1, TGFBR1, JMJD6, CARD9, PCM1, TNFRSF17, HAS1, NTN1, ZIC2, OLIG2, CASP4, TRRAP, SPATA2, PRKDC, ITGA6, TGFBR2, LAMA5, TNFSF14, ABCA1, ATM, SFRP1, SIRT4, MAFA, PRKAR1A, CLEC6A, EIF3I, NOP2, DDIT4, TLR9, RBM5, PIK3CG, RPS6KA3, CD86, PSEN1, IGFBP2, CDKN1A, NCOR1, MIEF2, NFKBIZ, LEP, KLF10, THEM6, SYK, MMP14, CSF2RA, CHKA, PCDH11Y, CIITA, CYLD, BACH1, RUBCN, NFATC3, FGF10, CCAR2, CCDC88A, CD209, TREM2, VCP, TRIM21, CAPN6, TSPO, FABP5, SYVN1, TGFBR3, COCH, DGKZ, MED13, CRY2, NLRC5, TBX21, HDGF, PYCARD, GSE1, KLF5, PARP14, CCN5, TRAF5, B4GALT6, AURKA, IRF2BP2, ACVRL1, DEPTOR, S100A9, POLR2M, CDK1, HSD11B1, RET, HNRNPA1, RAB2A, LRP1, SMAD7, UCP1, WFS1, HMGB2, ELF4, ZMIZ2, CSNK2A1, CERS5, ISG15, SOD3, SULT1E1, CD247, SNAI1, CCND1, BMP15, ADAM9, IRF8, MOGAT1, METRNL, GABPA, USP39, EP300, CLUH, CD200R1, BRCA2, LGR4, CASP1, PLAU, FASLG, G6PC3, PEBP1, NASP, HCAR2, AGTR1, PTX3, ING1, KAT2B, RTN4, BTRC, IFRD1, PRDM16, VAV1, GPBAR1, TOPBP1, ITGA9, B3GNT2, CYGB, FRS3, NGEF, KIF4A, TRIM24, TRIM31, E2F3, SRF, NOX4, MEOX2, CD80, BECN1, FAS, PPP5C, PA2G4, CD36, ITGB1, PFKFB3, IGFBP7, KLF11, INPP5D, CSK, FAT1, OMA1, TNFAIP6, SMARCE1, RNASE1, TNFAIP8, CD69, NPM1, TFAP2C, ING4, ZKSCAN3, SASH1, SEMA7A, TFE3, TRAF3IP3, ATP8A2, AIRE, ANTXR1, NFKB1, PRDX2, SLC8A1, CCR2, RAD21, SLC47A1, NOTCH4, FGF2, TIPE2, SENP1, SMAD1, SAMHD1, SOX1, PMEPA1, S1PR1, HPGDS, RC3H2, BPIFB1, LPL, HLX, RRM2, SPTBN1, HMGCR, ETV3, HDAC4, TRAP1, HOXC8, CLDN7, NR0B2, LTBR, NFIL3, IL23A, CD47, PCBP2, ITGAM, MACROH2A1, VTN, SHC1, WT1, CTSC, FEV, NAB2, ZBTB7A, SCGB1A1, EBF1, DNAJB6, BNIP3L, TCF7L1, ILF3, CXCL3, IKZF3, MTF1, UXT, PLAT, PROCR, SLC7A11, STAT4, KIT, RUVBL1, CRY1, ACOD1, FLT1, ZNF395, ELOVL3, PSMB8, MFAP4, PIM3, PLCG2, CYP1B1, TAC1, GRP, IFNA17, STRA8, GAST, IFNB1, TAB2, TEAD3, MTO1, IL33, DYRK1A, CTCF, ITPR2, ESR1, STX18, BTK, TCF7L2, THRA, ADAR, AREG, THBS1, DUSP11, CXCL2, MAFG, ANXA7, PAK1, PRL, MMP13, HSF2, SRSF1, SS18, MYBL2, AIMP1, PCLAF, ATG5, DDX17, N4BP1, JUN, CYP2J2, MBD2, EIF2AK1, RXRA, LGALS1, CUX1, ACSL4, ZBTB17, GLI2, PTGIS, CDHR1, ESRRA, TAL1, CCL5, PDCD4, INS, TIMP3, EIF2S1, CCR6, TRB, FOXP4, UCHL1, TTR, F2R, PLA2G2A, LCN2, PAX8, DDX4, TRAIP, CBLB, ANGPTL4, CLOCK, NOX1, IL36G, KDM2B, LY6E, PPARG, KLRD1, IFNAR2, CBX7, IL17RD, FFAR1, TAFAZZIN, FHL2, BMP6, AKT3, KLK5, PMP22, SLC16A3, MLXIPL, ADGRF5, SMTNL1, IRF6, ZBTB16, CARD11, ARHGAP21, SERPINC1, CX3CR1, PEBP4, WDR5, GCDH, IL2RG, RB1, PRKCQ, PTH1R, IL22, MDM4, REN, ULBP1, YBX1, FLT4, MARCHF2, BTG1, USP28, SMARCB1, YY1, PLA2G2D, COL1A1, RTCB, SERPINB3, CNTF, IL27RA, BIRC5, SAA1, STK38, TET1, NFKBIB, MAS1, KRT10, USP11, SOST, BAG2, FGF21, GDF11, SH2B3, ALDH1A2, CIDEC, IL24, NACC1, SUMO1, CDKN1B, PLP1, YOD1, JAK3, ITGAL, EDNRA, TNFRSF1A, DCLK1, ZNF281, TIA1, FOXA1, SLC2A3, UBAP1, HEY2, CX3CL1, CCN1, BTG2, SCUBE3, HMGA1, HOXB4, ID1, LTA, PAF1, MUC1, C3AR1, MXI1, DDX5, DSP, MS4A1, RAD21L1, TOP1, LRP1B, FCER1A, TNC, USP7, HMGB1, SLC15A4, STAR, F2, GH1, ELF3, IGBP1, LPIN1, TP53, ARG2, TASP1, SAMD8, NRG1, RASSF1, BAK1, H1-6, EIF5A2, PNPLA2, BMI1, ATAD3A, DNASE2, MYOCD, LIN28B, YBX3, ATF3, VLDLR, LOXL1, ITGB8, FBXO42, BRCA1, HNF4A, NSD3, ST6GAL1, KDM4B, MAP3K1, LRRK2, TFPI2, PPM1D, CD5L, CLEC4E, PRMT1, SIRT6, PARP1, LRAT, MAP2K4, SPDEF, NAE1, EPCAM, TLR1, TREM1, NR1I3, UBR5, RGMB, C1QA, G6PD, CXCL10, CYB5R4, HSPA9, VAV2, IL3, MAPK10, ERN1, KAT5, OSBPL8, GRIN2A, MITF, FLI1, STAP2, MST1, APOE, PIK3R1, GNB1, RB1CC1, PPP2R5C, SIRT3, NFYC, PPP1R15A, CCNC, CCL20, GCK, TRAPPC1, USP8, TMEM120A, FOXP1, CYP7A1, CXCL6, ZBTB33, SPHK1, RHO, PML, MEF2A, SNCA, HBP1, EFNA1, PLA2G6, IPMK, HERC2, NCOA2, SMOC2, IL9, GPX1, AAMDC, CD5, LECT2, PTH, ATG16L1, ELP3, ZBED2, IL19, IL21, ADRB3, ZNF507, ELOVL2, LETMD1, MDK, PSMB11, EIF2AK2, FAM120A, HCAR1, CSF1, NEU1, SPZ1, SETD7, MYD88, JUP, ECSIT, GLUL, HEXIM1, AXIN1, MAPK7, TEAD4, TNFRSF12A, CHEK1, NEU3, CCR5, SPRING1, EHF, CORT, PIEZO1, CCND3, NCOA4, FTO, HDAC7, SKP2, TACR1, STING1, LPA, SREBF1, MAPK8, PKNOX2, RELL1, SUMO3, CNOT3, FSTL1, PKM, DLK1, LDLR, RORC, CORO6, ERRFI1, SOCS3, ACACB, MFN2, RNF187, CRH, TRPS1, CD226, TFDP1, KLF7, CD276, A2M, IL18, IL6, NPPA, PPIF, NCR1, PDCD1, ITGB4, FERMT2, HSPA5, SLC7A5, SOX4, GPAT4, ELN, PPARD, F7, SMARCA2, ZC3HAV1, MBP, BPIFA1, YWHAQ, PTBP1, GADD45G, GSK3B, PDGFB, FANCC, CHUK, TFF2, TFAM, CAMK2G, LCK, BACE1, EZH2, AIM2, PTHLH, NME1, GPX8, CREG1, NCKAP1L, EZR, HDAC8, C5, TNFRSF6B, LIPG, HPSE, TRAF4, IFNA4, EGFL7, VCAN, DAPK1, NLRP12, GJB2, CHCHD5, SPINT2, AXL, OSM, GNRH1, ABCB4, PTAFR, RPS6KA5, HIVEP1, SPIB, OVOL1, RETNLB, ARRB1, TIFA, SMAD5, PRKCI, ERBB2, MAP2K6, STS, RNASE2, NR1H2, PRDX5, CSDE1, EBF4, PTGDR, MSC, MTTP, IFNAR1, TNFAIP2, IFNA21, ADIPOR1, GNAS, TAC4, TINCR, APLN, TAS1R3, HGF, MAPK9, DPYSL2, VIPR1, DKK1, IRAK4, CENPN, TRAF3, CBL, DSCAML1, DMD, SERPINB2, RAF1, CXCL8, POU5F1, NR5A2, IFNA7, RASSF3, CD38, CRBN, ARL3, OPA1, RGS1, PROC, NFIC, BCKDK, WRN, UCP2, CRKL, C3, HRH1, PIN1, GAS6, S100A6, EHMT1, SERPINE1, TSC2, NTRK1, SCARB1, NGF, PHLPP1, PHLDA1, CCL4, ARNT, HADH, ATP1B1, GAB1, BRD2, RARB, CD300LD, IL1A, ATXN3, NCK1, SMC1B, PNPLA7, SELP, GATA2, PLAAT4, PTGES, NBEAL2, TBX3, ACVR1C, RUNX2, FLT3, YAP1, ZMPSTE24, TICAM2, TNFRSF1B, APOC3, CISH, GREM1, HAVCR2, GFI1, TCF7, AHNAK, ERN2, CBFB, PLAUR, ETV1, PLD1, AHI1, HRH3, LMNA, PTGER2, ABCB10, CREBBP, C5AR1, CCNB1, KLF13, KITLG, TNFSF10, CXCR2, IGF2BP1, TGFA, IFNL1, JUNB, IRF4, XRCC5, DAZ2, SIGLEC8, IL16, ARL6IP1, PRKACA, NUP62, RBL1, EIF4G1, AMER1, AKIRIN2, FLCN, IL5, ZC3H12A, GCG, ANXA2, STAT5A, HIBCH, CARD8, SIN3A, LIN9, HYAL1, SIGIRR, CHD8, MAP1LC3B, PTGIR, ONECUT2, TBX5, OGDH, SAV1, HIC1, NANOG, HIVEP3, USP18, FURIN, TYMS, IFNA8, TET2, RHOJ, NCSTN, STAT1, PCGF2, ZYX, NTS, PITX2, OSCAR, MNT, HTT, FFAR3, NDRG1, SENP3, FKBP10, FOXC1, MAPK11, RBM10, GRB2, PTPN22, CXCR4, TEX11, LRBA, SFTPA1, TRAF3IP2, SOX17, HDAC11, METTL3, TPH1, DBI, EPO, SPOP, TSC22D3, NQO1, CD2, PPDPF, USP38, CLEC11A, SIAH2, ACTL6A, ITGAV, OLR1, APOBEC3B, ABL1, TNK1, PADI2, ELMO1, NFE2L1, PIWIL4, PCSK9, SALL4, MEF2D, SAFB2, IRF1, UBA1, PDK2, CST3, XDH, ADORA2A, PNPT1, CYP1A1, THRSP, PAEP, AHSG, TUBB4A, CAV1, KDM4A, CDX2, PIAS2, TNFSF4, ADAM17, LILRB3, ALK, HVCN1, FOXP3, GTF2I, MXD1, CASP8, SLC9A1, ALOX15, AGER, P2RX7, FGFR3, AGT, USF2, MERTK, SP110, FGF8, CKAP2L, PPP1R13L, AGMAT, FBXO44, SLC7A2, COP1, KDM3B, TRAF6, USP36, IFNW1, TCL1A, NR4A1, TCF12, SPTLC2, MEX3A, CCL11, SMO, CCN2, PELI2, MYC, CLEC4D, DSCAM, IKZF1, IFIT2, SFRP4, NRP1, CTTN, CYBA, RGS2, BCL6, IL36B, DNMT3B, LATS2, LTB, TNKS, NME2, NUDT16L1, SPP1, PDE10A, SHARPIN, RHOB, STAT2, FEM1A, ABCC8, IFNK, SFN, BACH2, VSIR, CTF1, CD70, HAS2, USP19, JARID2, MSTN, SMPD1, TRAF1, ETS1, PPM1B, RNF40, TLX1, ATR, IL27, RNF31, KDM4C, NOS1, PLIN2, MYO6, MDGA2, IL4, KEAP1, GNAI3, DACH1, IKBKG, IFNE, ATIC, TLR6, NSUN6, SKI, PPARGC1B, SAR1A, IL12B, NOS3, ATF6, HNF1A, DDB2, RTKN, PBRM1, METTL14, COL18A1, E2F2, MYCL, GATA1, WNT3A, CMTR1, ZNF460, MMP12, IGFBP5, PLG, NFAM1, HRAS, HBEGF, SPHK2, HMGA2, EGF, TNKS2, UPF1, BCAP31, BRAP, PACS1, ZNF148, PILRA, TNFSF12, BAX, IL36A, PANX1, MMP1, STUB1, PTPN6, RBX1, CNR1, ITGA5, CCDC50, FABP3, EPHA2, DUSP5, TRIM38, CD40, TRIM14, SUV39H1, TROAP, IL38, GHRL, EPHX2, NR1I2, CNR2, GPI, BMP4, IGF2BP2, HNRNPAB, CDH3, LTBP1, ORAI1, PLA2G7, NPC1, SOAT1, SFRP5, CCL3L3, HSF1, FGFR1, CD180, RARG, NOTCH1, STK26, SLPI, RALA, YTHDC1, ELAVL1, PRTN3, NCAM1, ASAH1, TNFSF11, P2RY2, LAS1L, GPR37, COLQ, OAT, IL11, KDM4D, ARL13B, CFLAR, P2RY4, RHOA, CHAF1A, IFNA5, PTGS2, PER1, SRSF3, CYP27B1, CAPN3, NTRK2, CD46, IL10, DAB2IP, ULK1, MEF2C, MYCN, MMP3, RNF2, APH1A, SMARCA5, NRIP1, GDF2, EGFR, CLPP, EWSR1, TRPC1, IL2RA, SPRY1, TRPV4, MAPK12, GPR151, WWTR1, PKD1, ZNF24, WNT5A, PPM1L, ANXA1, FLT3LG, H2AZ1, DCAF1, NRG4, ADA, PRKCE, FOXA3, RRP15, DEK, BMPR2, SCD, GPSM1, CHEK2, GHR, L1CAM, NFKB2, FOXA2, ENTPD1, PCK1, ELK1, IRGM, GATA4, KCNJ2, CREBZF, FOSL1, FAIM2, RBL2, ITK, RNF41, BDNF, ANGPT1, INPP4B, FHIT, UNC5B, ERBB4, TGS1, MYOC, MECP2, TCIM, RASSF6, FGF18, TET3, CCL3, TRIM28, GAS2L3, GSTP1, PRKAA2, NUMBL, NR2E1, VCAM1, KMT2D, LY96, MAPKAPK3, AOPEP, HNF1B, IL6ST, RCAN1, IRF5, PRR11, COPS5, TAF1D, ETV7, SRD5A1, CBLC, SERPINA3, CLCN5, EBI3, BSG, FZD8, THRB, XIAP, CYP1A2, HERC3, GLB1, BRD7, SATB1, BCL2L11, TGFB1, BLACAT1, LRPAP1, ID3, LEF1, SAT1, RBPJ, AKT2, RIGI, GNL2, PRLR, C5AR2, MAT2A, ADAMTS18, MET, BDKRB2, S100A4, MAPKAPK2, MUC4, RARA, MMP8, LLGL2, FOS, SIRT1, ZBP1, SMAD4, PDK1, EEF1A1, ST14, VAV3, NPAS2, FBN1, COPA, GLI3, POU2F2, CTSS, PPT1, UBA7, RBP3, IMMT, HSD17B12, TLR7, CAMK4, CCL2, HAVCR1, ZNF106, RBM14, OLFM4, TREX1, C9, PDX1, LILRB1, SHH, ACTB, PTP4A3, ROCK1, KAT2A, MAP3K8, AKAP12, PTGER4, ZAP70, VEGFB, ICOS, PRDX1, TGFB2, RND3, ILKAP, PTGS1, ERG, TBX2, KLK1, NPR1, FCGR2A, REL, TPT1, EP400, WLS, MLX, TLN1, EXO1, PAX5, SREBF2, TCF4, CDX1, PARK7, CBX5, CD44, H1-2, WDTC1, DYSF, PRKCA, ATP6AP2, CTSE, WNT1, FEN1, ADORA2B, DPP4, ADAP1, ADAMTS12, PTP4A1, ACKR2, AIF1, MRGPRX3, CDK5R1, IL15RA, ESR2, RBCK1, PRDM1, LHX1, NEK7, IL1B, POU2AF1, ITGB3, NOD2, CST5, IFNA6, CLEC4G, TOR1AIP1, KRT17, NR2F1, PIAS1, HDAC5, NGLY1, CEBPA, NOSTRIN, MAP3K11, PSMB9, DLL4, FPR2, CCL19, NELFCD, SGK1, DNM1L, DHX36, VEGFA, LMNB1, ANGPT2, NOS2, PTPN3, F3, MAPK8IP1, IL1RAP, CCL22, CDKN2A, RUNX1, SPNS2, GHRHR, SST, CRP, SSTR2, DDR1, P2RX4, EIF2A, PPP2CA, PPARGC1A, HAND2, SARM1, IL13, CXCR3, MED1, HOXA4, CLEC12A, ADM, CHD1, YWHAZ, MAVS, NEIL2, ELOVL5, DPP3, CD163, CLCA2, RELA, RIPK1, TIMP1, DOK1, LGALS3, FADD, ADAM10, PPARA, RNASEH2B, CAVIN1, FCGR1A, LBP, SOX10, CNOT7, FGF4, HIF1A, PON1, SESN2, KDR, EIF2AK3, PDGFC, CHADL, SMARCA4, ID2, SOD1, HOXA9, RSPO3, SPRY2, NODAL, SLC22A5, TLR2, FBXW7, IGF1, RYK, VDR, UBE2I, NDN, FOXO4, IRS1, ADAM12, LILRB4, TFF3, AQP7, EIF4EBP1, EDN1, IRS2, MAP3K3, LAMTOR5, PRF1, ARID3B, MSR1, IRF7, MASTL, PLOD1, NLRX1, TWIST1, SCN9A, S100A7, PTGER3, NCOR2, C6, CEBPE, GRIN3A, KDM1A, ABCD2, SP3, TXN, CHRNA3, TARDBP, BIRC3, FSCN1, DUSP1, THBS4, IFI16, CHD4, IFIH1, ARHGEF2, EIF4B, AKT1, CFTR, NPC2, CR1L, IL11RA, OSMR, BMP7, DNMT3A, GPER1, F2RL1, PEMT, LGALS8, PAK2, CLEC10A, DLX1, NT5E, IL10RA, IL21R, BCOR, USP14, RNF152, VIP, PLCG1, CGAS, SOCS6, MAFB, GLI1, BHLHE40, SUMO2, RGS10, LOX, CDCP1, PLK1, GHSR, PDYN, KIF3A, AURKB, ABCB1, DRD2, SPI1, GSTK1, TNFAIP3, MANF, PDK4, TNFSF9, IL32, CPT1C, PHACTR1, AGK, ALDH2, CDK4, IL13RA2, IFT57, L2HGDH, INHBA, RLN2, APOC1, S1PR2, CD24, PLK4, SUPT20H, ZBTB22, AIP, LRP5, DOCK8, CFB, PELP1, TLR4, TRADD, CLIP1, GDF9, CREM, GRIN1, STAG3, UFD1, ALDH1A1, ITGA1, CLCF1, STAT5B, SERPINB7, BCL6B, DKC1, KLF15, NPLOC4, ATP2A2, GPS2, DOCK2, MUC13, RAC1, ZNF768, IL37, MKNK1, ARNT2, HNRNPK, GSK3A, MSLN, JUND, MOG, SRSF2, ZBTB20, MELK, NSD2, RPL22, RAD51, ST8SIA1, GDNF, IGFBP3, HNRNPU, CTSB, S100B, SLC35D4, TRPA1, IL6R, BLVRA, HSPG2, IGF2, CAPN1, APC, ARRB2, IL17F, PER2, FGF7, SORL1, KCNN4, TFAP4, PIK3R2, RAB4A, FYN, ITGB2, HOXA3, MMP9, CBX1, SERPINF1, APP, C7, CTSG, CYP2E1, TP53BP2, NKX2-3, MDM2, DDX3X, NUPR1, EIF4EBP2, SIRPA, CD28, ATP2B2, SQSTM1, CRYAB, CAT, MAGI1, SIRT2, TLR5, CITED2, NOTCH2, ETV4, TWIST2, KDM5B, STAG2, PDLIM2, NEDD9, NR3C2, LIN28A, PAIP1, PLK2, MAZ, HOXA10, SCAP, TNFRSF9, CDK2, TAPBP, GNA13, MKKS, SQLE, FNIP1, PTEN, HFE, RORA, CBX3, ABCG1, MTA1, TAF4B, DGCR8, RRAS2, SELENOK, SIM1, MAP3K2, SLC2A1, FOXO1, BANF1, HDAC3, CARM1, DICER1, CYP2C8, LPAR1, ELANE, EIF2AK4, ANLN, GNL1, GPNMB, MFGE8, GPR39, DNASE1, PRAME, IL18R1, MAP3K7, NCOA3, PHF12, NOD1, CDH11, UNC93B1, PINK1, KAT7, OVOL2, BATF, GABARAP, HOXC6, STK40, BID, NMU, INHA, PHB1, KLF4, CXCL1, TGM2, NUMB, PLAGL1, APOA1, NONO, TSC22D1, COMMD1, BIRC2, SERPINE2, CDK19, TERT, TSC1, DHX9, KLF3, PSEN2, GAPDH, DIO3, USP22, CLU, SOCS1, HDAC1, PADI4, STAT6, NAMPT, FUT8, ITIH1, IL17RB, CTLA4, HSPD1, PDE5A, RC3H1, IDH1, GABARAPL2, JAK2, QKI, ROR1, FOXO3, MAP2K1, JAG2, RBP4, IFNL2, KDM8, EPHB1, PTPRC, CAMK2D, GLIS2, TIGAR, CAMKK2, IRF9, FZD7, HEMK2, IL12A, HOXA7, KRAS, SOX30, LY86, GNE, MARCO, GPR84, MICU1, ATF2, IL17A, CCNK, SEPTIN2, ZNF217, ACE2, BMP10, SMARCD1, FGFR4, IFNG, CXCL12, SKIC2, GABARAPL1, PCYT1A, HDAC6, MAPKAP1, ZFP91, CYBB, LTBP2, PIM2, ANKRD17, CDK5, LYN, EPAS1, BCL3, IHH, BCL11B, APOH, PTPN1, KL, PPP1R1B, RNASEH2A, KCNJ10, ACVR1, ANPEP, DUX4, ADGRE2, DDOST, IL25, SMAD6, JAK1, TAF4, NFATC2, NFKBIA, PGRMC1, NFAT5, SP4, IL2RB, TSLP, BTNL2, NOTCH3, SEMA4D, PRKAR2B, LTB4R, SERPINA1, IL2, EIF4E, LIPA, SFTPD, CAMP, CDK6, NRF1, PARP9, S1PR4, TFEB, HSPB1, BGN, ZEB2, TRIM33, TSG101, LACTB, CEBPB, PSME3, LTF, GPR15LG, MAP2K7, SNRPB, SELL, MAP3K12, KNG1, PAX6, TNFRSF8, PELI1, CYP4F2, CAPN2, TKT, ALB, EXT1, MAX, NLRP3, KPNA2, CSF2, TNFRSF18, MAP2K3, MST1R, SLC4A1, LIPE, TCF3, VHL, ARID1A, PHF1, IFITM3, E2F4, KLF6, NF1, CD14, CMKLR1, ODC1, IKBIP, PXDN, LUM, METTL1, FDPS, SGPP2, TNFRSF25, TSHZ3, TNF

Column: pone.0302344.s003.xlsx-IPA_USR-Upstream_Regulator
Genes (1130): SERPINE1, CREB1, UCP1, MAPT, SAA1, TNFRSF1A, PRDX1, RBPJ, VIM, PRKCB, KRAS, PCLAF, GATA3, PKM, CCR5, ASCL1, ITPR2, PAF1, MAPKAPK2, SNAI1, FCGR2A, MELK, GPI, IGFBP3, F2, ZEB1, TRA2B, BLK, SRC, PRKCA, IL2, CD80, PLAT, CDK2, ACVR1, CD209, TBX21, FLI1, IFIT2, CXCL2, IL2RG, CALCA, CSDE1, METTL1, GRP, KDR, FZD9, PTH, MAP3K5, CYP2E1, SORL1, ZNF217, SPP1, KPNA2, NR2E1, TICAM2, IL5, WNT5B, GLI1, OTUB1, RUNX2, PFKFB3, LAT, PPP1R13L, LDLR, BRCA1, ELK1, SRF, ITGA5, NTRK2, IL13RA2, RIGI, ALB, ODC1, ADAM17, S100A4, ANGPT1, INSR, PRR11, MUC1, ACTN4, ALOX12, CDH3, RAPGEF3, PAK1, GLI2, CARD9, FADD, RETN, NFAT5, S1PR2, TNFSF12, NLGN1, IGF2BP1, BIRC3, IFITM1, KLF5, NSD2, EIF3I, NOS1, MYC, NOS2, MTLN, USF2, CDC73, SPON2, LIPG, DDOST, GNAQ, MAP3K8, PROCR, BMP6, FZD7, MAT2A, CYP1A1, LAMTOR1, IRF9, AHR, ABL1, ANKRD17, LIN28A, IL12B, ITGB1, ARID4B, IFNGR1, USP14, ERBB2, COMMD1, LAMA5, MITF, LCN2, QKI, ATR, ENG, EIF4E, IGF1, CCL20, MYF6, HAS2, PHLDA1, BCL2, FOSL1, COL1A1, FGFR1, STK26, VDR, EXO1, DCX, CD36, KLF10, PRKCD, ZBTB17, FLT3, KLF6, PLAG1, HSPA5, CDCP1, BGN, EIF6, IFNG, TNFSF10, OGA, CXCR3, GFPT1, LTF, TNFSF13B, PTH1R, PDE10A, STAT3, TGFA, SERPINA3, SFN, KLF8, IL9, BAX, SGPL1, EEF1A1, HSPB8, BAG6, MYBL2, HIF1A, DHCR24, TXNIP, DNMT1, GSDMD, FOSB, BCL2L1, TRPC3, MAP2K4, TRPM7, IFNE, SLC39A8, ITGAV, TYK2, TFPI2, IFNA16, KDM4B, PARK7, TLR7, JUN, DDX17, MDK, IL32, ELF3, IL1B, PA2G4, RNF138, FANCE, MYB, DGKA, SEMA7A, MED12, MAP3K11, ACKR3, TP63, WNT3A, PIK3R1, IL1A, PTPN3, MIF, OSCAR, DNMT3A, EBF1, IL33, S1PR4, ERN1, TMEM165, CD86, CD38, VEGFD, NFIC, GDF11, FOXO1, STAT2, NFATC1, IFNAR2, CXCL1, IL6R, FUS, FOXF1, EFNA1, CGAS, PRKD1, NCOA3, CYBA, PTGIS, BLM, MED13, IL11, FERMT2, TOR1AIP1, TREM1, NRIP1, GH1, NPM1, CTSK, HRAS, PADI2, USP1, E2F2, HSF1, FDX1, IFNA21, PHF10, HMGA2, BAP1, PIM2, FUT8, NEK6, TNFSF9, TRIM71, ZBP1, EBI3, IRX3, CXCL3, ULBP1, IRF7, LOXL1, PGF, PNPLA8, TRAF6, CD163, OSMR, DENR, ITGAM, EPHX2, SMAD1, FOS, CEBPD, REN, TIMP1, C5AR1, PDHA1, TNFRSF1B, NFKB2, FOXL2, SP1, MBD2, TIA1, CD5, NONO, PCM1, EAF2, IRF2, EPHA2, IL27, TOPBP1, TFCP2, MLH1, CD81, IRAK1, GADD45G, FDPS, CX3CL1, TSPO, STAT4, SLC8A1, NR3C2, FBXO32, SRSF3, CCR2, PRNP, PTGER1, BTNL2, AMH, CDK5RAP2, IGF1R, EWSR1, IL3, SETD7, FLT1, NDP, CHEK2, CASP4, KCNN4, CLEC4E, ACTL6A, SHH, SMARCA2, AGTR1, ELOVL5, E2F5, HSF4, ATF2, CBX5, PTHLH, IL25, LATS2, MDM4, TKT, OGT, UBR5, NFKB1, PLD1, SRSF1, RET, SNRPB, IFNA14, BMP7, PCTP, FGF4, CPT1B, CCR6, BACE1, DKK1, FSTL1, ZYX, SATB1, APOC1, HNF4A, CD24, AIF1, CD14, ATF4, NOD2, IGFBP2, PPP1R1B, MAFF, FFAR3, IKBKB, SHC1, SMPD1, MAPKAP1, DIO3, RIPK2, ELOVL3, MMP1, PDGFB, RLIM, CIDEC, YBX1, IL31, MRTFA, NOP2, IRF5, NR1H3, WDTC1, CHEK1, ETV5, KDM8, CSNK2A1, HGF, RAG2, OMA1, HFE, KDM3A, JUND, H1-6, LEP, C1QTNF6, PLG, ARHGAP21, FURIN, TRAF4, NFKBIA, LDHA, F2RL1, BID, GHRHR, PRKAR2B, ERVW-1, IL17RA, LECT2, RBX1, TANK, CXCL8, BMX, ATP6AP2, ACVR1C, SAMSN1, LGALS3, TNK1, EZR, MAEL, HEMK2, IGFBP5, BMP2, HAS1, CASR, CSF3, LCK, ESR1, TEAD4, PIM3, IPMK, H2AZ1, CIRBP, CCN1, AGTRAP, METTL3, REL, TERT, MRGPRX3, XIAP, SIRT2, FABP4, MMP2, SELPLG, CTSG, SYVN1, PRKCZ, MAPK14, PKNOX1, FGF7, IKBKE, SREBF1, BTRC, TGM2, PIK3R2, FGF19, IFNA7, PARPBP, NLRP3, CLEC12A, DIRAS3, DYSF, ROCK1, CTNNB1, TNFRSF18, MYOC, STING1, MSR1, GNAS, PML, CDK6, ID3, ID2, IL6, NLRC5, GPER1, IFNL2, C5, PADI4, NFYA, ROR2, CCL3, IL19, SYK, CD40, IGF2, MET, SLC9A1, GSTM5, FN1, IL15, CAMK4, GRIN3A, MTM1, JAK1, AGT, RARB, TFAP4, OLR1, ST6GAL1, PCDH11Y, SH2D5, RHOA, HMG20A, NFKBIB, PRLR, THEM6, RPTOR, DLX1, MAPK3, IL22, CHGA, MAP2K3, MECOM, EDN1, CASP1, PLOD1, ATF6, NCOA1, BMPR2, INHBB, PF4, TAF4B, MEX3A, TXN, ATP2B2, EP400, SMARCA4, GPSM1, USP28, PTGER2, TNF, PPIF, ACVRL1, ITGB6, IL17F, SMAD5, NFKBIE, MRTFB, CSF2, HSPB1, PTP4A1, PSMD10, PTGS1, CREB3, CAMP, PALMD, BTK, SALL4, IL13, CAPN1, S1PR1, JUNB, IL21, CMTR1, CAMK2G, TGFB3, NR1I3, LRAT, IFNA17, IL1R1, TMEM120A, P2RY1, STX18, GPR151, PLK4, TLR3, NOTCH2, NEDD9, ARL4D, PSMB8, FOXC1, CREBBP, PRKCE, HOXA13, PTPRR, BRAF, HDAC6, F7, EREG, MTOR, P2RY6, VTN, UCHL1, LIF, PPP3CA, EP300, TBK1, STAP2, PTAFR, MTA1, TLN1, PNN, CNR2, TRAF3IP2, PIN1, RABL6, GATA4, PCSK9, HECTD2, NELFE, TWF1, IRF8, GNL2, MED13L, LAMTOR5, ARNT, TET1, USP7, DCLK1, IFIH1, FOSL2, TNFRSF12A, LIN9, ZBTB10, MSC, ORMDL3, CCL5, IRF3, HMGB1, LTA, HEY2, PFKP, TBX2, AGER, FBXO42, MYD88, THBS1, EGR2, PIWIL4, FEN1, CD274, EGR1, PARP14, MEN1, OXT, HMGA1, ARNT2, IL12A, PARP1, TRAPPC1, IFNK, ICOS, RPS6KB1, PGLYRP2, ACTB, MAPK11, BRD2, IL10, F3, CRYAB, NELFCD, IL17A, MARK2, CCNE1, E2F3, TIFA, PTPN1, EGR3, POMC, USP22, MASTL, WT1, RHOB, GPR174, ZC3H11A, F2R, FGFR3, PDE4B, LLGL2, RALBP1, KNG1, IKZF4, RGS1, SETD1A, C9, DDX3X, SPINT1, PRL, MEF2A, PIAS2, THBS2, IGF2BP3, PPM1A, DHX9, EIF2S1, PTGS2, SLC16A2, PLIN5, PXDN, ORAI1, KRT17, PCBP2, CMTM3, PRKDC, PLA2G4A, IL36G, DDR1, PARP9, CDK9, TSLP, USP36, THPO, STAT1, AR, IL23A, GIP, AURKA, PLA2G2A, ANXA7, POLR3G, SLC22A5, ATXN3, RAF1, LBP, BHLHE40, PTBP1, CHD1, TYROBP, GAST, ANXA2, TCF7L2, ACVR2A, FHIT, TWIST1, SMOC2, A2M, EZH2, SELENOS, CAV1, PURA, CYP19A1, COMMD3-BMI1, MKI67, S100A12, EBF4, HDAC4, WWOX, RBCK1, HNRNPK, EDN3, IL18, EPAS1, KLF4, CNR1, CNTF, TPH1, SP3, DVL3, TASP1, CXCL12, BDKRB2, MKNK1, ZNF507, TAC1, POU2AF1, NEK7, DDIT4, WWTR1, KCNJ10, CRKL, THBS4, CEBPB, AKT1, TAFAZZIN, IGF2BP2, IL20, TNFSF14, TCF4, LGALS1, LTBR, TMBIM6, CCL2, ST14, PIEZO1, HOXD3, PLAU, CCNK, S100A8, TLX1, TFDP1, GNAI2, CTSB, ERBB4, C3AR1, ITGB5, ALKBH5, YTHDC1, APP, KEAP1, PDLIM2, PIM1, AIP, IFNL3, MAP2K5, RND3, MAP3K1, ATG7, MMP9, NFATC2, TFAP2A, CX3CR1, CREB3L2, NELFA, ITK, TLR9, INS, F10, THRA, SMO, ARHGEF2, BRD4, BMP10, MAP3K14, CD200R1, MAOA, ROR1, ANGPTL2, HSPA9, NSUN6, HELLS, RETNLB, NEK8, ACSL4, STK40, SMAD2, LRP6, CD2, TNNI3, YAP1, NAE1, GNB1, C1QA, VCAN, HAVCR1, PAK2, IFNAR1, BMI1, RRAS2, NOTCH1, ZNF768, MERTK, FGF8, CETP, IKBKG, CD4, ADAM12, TOX, BIRC2, CSF1, RPS6KA5, SREBF2, SERTAD2, ETS2, IFNA10, CYBB, TIAL1, POSTN, TICAM1, LPA, TRADD, PTPRJ, ITGA11, CALR, PRMT5, COPS5, NFE2L2, RAC1, IRAK4, JAG1, CD40LG, IFI16, PRMT1, MGLL, MAVS, TFEB, MLX, BRD7, FASLG, EGFR, ATP8A2, PTK2, CXCR4, PDX1, CD44, PBX1, DOCK2, SPHK1, SLC30A7, JAK2, AKR1B1, TNFRSF9, ARID3A, P2RY4, PPRC1, HMGXB4, NCF1, TAC4, IFNW1, PAX8, STK11, EHMT2, MYOD1, AREG, POLG2, XBP1, PIK3CA, GATA2, PLCE1, TAF1D, CKAP2L, E2F1, SOAT1, HJURP, KAT2A, TCF12, HBEGF, KITLG, TAL1, RAP1GDS1, IL4, HNF1B, P2RY2, TARDBP, VEGFA, WNT1, CYP1B1, FLT3LG, TOP1, CD3E, ESR2, TIRAP, SMYD3, DDR2, POU5F1, ETV4, DRD2, IFNB1, FGF10, SLC15A4, MAPK8, RELB, TBX3, IL11RA, NUMB, DDIT3, FGF2, SENP3, ASXL1, EIF2AK3, SERPINA6, PRKCQ, CD28, CCL11, MOG, ECSIT, MMP3, CTSS, SP4, HNRNPAB, FOXM1, EPO, MED1, CARM1, RAI14, CCR1, ROCK2, CHUK, PTGES, IRS1, MAP2K1, NCOR2, ALOX15, ATM, MAP2K2, SPZ1, SELENOK, MAPK7, GJA1, IFNL4, CLEC7A, ELAVL1, ITGB3, IFNA2, TREM2, C3, FTO, EIF2AK2, ID1, RAPGEF4, RARRES2, HRG, TCF21, SCAP, PHACTR1, IFNA5, EIF4B, EDNRA, SASH1, MAP3K4, NR4A1, CDK5R1, SFRP5, MAPK9, LEPR, FAS, ANGPT2, GPX8, PRRX1, MDM2, SLC7A11, NR4A3, LAS1L, NGF, MMP12, RELA, KDM1A, SMAD3, TLR4, B4GALT6, LPIN1, MTDH, MICU1, IAPP, PLK2, IFNA8, ERBB3, PRKCI, TCIM, IL24, POU2F2, IFNL1, TRPV4, NCOA2, APH1A, DNMT3B, S100A9, IRF1, KLF11, SH3KBP1, P2RX4, SOX2, EGF, TASL, TRAF2, IFNA4, SMAD4, ZC3HAV1, KDM6A, BAK1, EGLN1, EIF4G2, HSPD1, TGFB2, IL2RB, PELP1, TLR2, CDX2, SNCA, IL4R, ZNF395, SELP, PLAUR, MAP2K6, HOXD10, XRCC5, IRF6, SOD2, CKS2, RRM2, CCND1, FGF1, KLF7, NRG1, IL6ST, IL7, ELL2, MAPK13, MSTN, ETS1, HTT, S100A6, CIP2A, CXCL10, ZEB2, IFNA6, VCP, DOCK8, TNFSF11, ARID1A, DLX2, FBF1, HSPG2, ZNF281, KAT2B, HOXA10, NOX4, OSM, RARA, TGFB1, AKIRIN2, RORA, KLKB1, PTPRE, SPI1, MBTD1, TNC, MAP3K7, EIF4G1, HOXB4, CCN2, ERG, CSF1R, NOTCH3, SLC2A1, MYCN
